Paper: PMC8897153
Gene lists read by software from the paper's tables and supplementary files (Rummagene). Names were converted to human gene symbols, whatever the organism studied; row order is not kept.

Column: main.nxml--Target
Genes (11): CPS1, G6PD, ACLY, CD36, HMGCR, FBP1, CPT1A, PPARA, GLS, PC, HK2
